Source: Rummagene, which extracts columns of genes from supplementary tables. Genes are given as human symbols even where the study used another organism, and not in the table's order.

Genes (21): CSNK1E, PRKAA2, NR1D1, PER3, CUL1, NR1D2, FBXL3, BMAL1, CSNK1D, BTRC, NFIL3, CRY1, SKP1, CRY2, PER2, DBP, PER1, RORB, RORA, PRKAA1, CLOCK
Column: peerj-09-12539-s012.docx-0-Gene; peerj-09-12539-s014.docx-0-Gene; peerj-09-12539-s015.docx-0-Gene; peerj-09-12539-s016.docx-0-Gene; peerj-09-12539-s017.docx-0-Gene; and 1 more
Caption: prognosis, we applied survival subgroup analysis to the T2N0 cohort and the T3-4N1 cohort (**Tables S2**)  Relationship between disease-free survival (DFS) and expression levels of 22 core components of the mammalian circadian clock (CCMCCs) in T2N0 prostate cancer (n = 119)  Click here for additional data file

Genes (12): PMS2, BRCA1, CHEK2, ATM, PTEN, MSH6, MSH2, RB1, TP53, PALB2, MLH1, BRCA2
Column: peerj-09-12539-s018.docx-0-Unnamed_0
Caption: et al., 2019. Then, we explored the correlation between CCMCCs and the mentioned genes (**Table S8**)  Expression levels of CCMCCs between different mutation status of key prognostic genes in prostate cancer  Click here for additional data file

Paper: PMC8667750
